Paper: PMC13598132
Source: Rummagene, which extracts columns of genes from supplementary tables. Genes are given as human symbols even where the study used another organism, and not in the table's order.

Column: 41467_2026_76664_MOESM4_ESM.xlsx-7-Data_7
Genes (7): C2, C7, C9, C5, C3, C6, C4A
